Source: Rummagene, which extracts columns of genes from supplementary tables. Genes are given as human symbols even where the study used another organism, and not in the table's order.

Genes (756): PREB, PKP4, RBM39, RAB1B, MYH14, DDX5, PRDX2, THBS4, MTMR1, SEPTIN6, MYO1D, OSBP, DOCK7, PYGM, RALY, C1QC, SLC32A1, WASF1, PYGB, CELF2, ELOB, G3BP1, PLIN1, ABI1, TUBGCP6, SEPTIN4, STT3B, ABCF1, RAC1, MLEC, SACM1L, JCAD, OPA1, MARK2, SDHA, RHOA, ASPH, PLEC, RAP2A, EEF1A1, WDR77, SUGP2, SPRY3, GRIA1, TUFM, AHSG, SCFD1, TOP2B, SSBP1, PIP, MUC19, GRIA2, PRDX3, PURB, CCDC88A, SHFL, DGKZ, SNTA1, DAAM2, STRN, SYT7, SCYL1, CD5L, AP2M1, ITPR2, TNIK, HNRNPR, EMC8, WFS1, VAMP2, RUFY3, PSMD6, BCAS2, SRPRB, MAST4, PPP1CA, ATP6AP2, SV2B, ACTB, ERH, HNRNPL, PI4KA, TRAF3, NHSL2, ROGDI, DOCK4, DCD, CEP97, MTCL2, TTC7B, BCAS1, VPS39, KCNQ2, RAB3A, PGAM5, NOS1, HIP1R, IKBKG, DCTN4, CDSN, SF3B6, SEPTIN3, VAMP1, CKAP4, ITPR1, SYT11, ELAVL1, PUM2, CEP68, SCAP, GSDMA, FAHD1, RTN1, SYT12, MRPL58, TMUB1, TUBGCP5, ARF6, AAK1, VGF, FHL1, AP3M1, HMGCL, DHX36, DHX9, SAMM50, MARK3, DYNC2I2, RTN4, DCTN1, CDC42BPB, ANK3, CRIP2, GALC, ILF2, STRN3, VPS28, MAP4, TUSC3, DGKE, TAMM41, DLG1, PCLO, HYOU1, MAP7, DLG3, IKBKB, TANC2, CNTN1, FBXO41, RHOG, AP3B2, MARK1, EIF3B, MTCL1, LASP1, HSD17B10, PCNT, TRIM3, VAMP4, MATR3, CLIP2, SUCO, PEX6, WDR47, SRSF3, ABHD6, PANK4, SYTL5, TPM4, SRPK1, KCNB1, MAP1B, EMC10, CDC42EP4, DMWD, ITSN2, MPRIP, PTCD3, RBM25, GPD1L, DCLK2, MAG, CAMKV, LUZP1, JPH3, CYTH3, AMPH, TRIM9, DRG1, EFHD2, KSR1, H1-0, MINK1, TRA2B, MAP6, SGPL1, ALG2, TRIO, MIB1, FXR1, GBF1, SPCS2, APC, AMPD2, AKAP9, DHX30, MYEF2, RAB3C, DHX57, NWD2, SNRPD3, GRIK4, CCP110, CENPV, MOGS, GSK3B, ATAD1, ACACA, TBL2, TMED2, NEBL, ALDH2, SMAP2, ACTN1, BSCL2, TMCO1, PPP1CB, PRDX4, TIMM50, MYL6, SYT2, PRRT2, CHTOP, DGKB, KIF2A, PRRT1, PIGT, VDAC3, RHOB, SCG2, GPX1, MYO1B, DCLK1, AGAP3, PSMD3, CDIPT, ACAD8, ALDOA, RTRAF, GRIA3, DMXL2, PPIB, MYH9, ARAF, KIF5B, TRPM3, NOS1AP, RYR2, ACAT1, KMT2C, SAFB, MYO9A, MLH1, JPH4, LGI3, MCCC2, FXR2, ALYREF, ITM2B, CAPZB, AP2B1, PHGDH, MOBP, PDK3, HNRNPU, KNDC1, CIRBP, DPP6, ELMO1, GPHN, HPCA, KIF1A, HMGN5, DMD, PGAP1, CDK17, ADD2, WDR7, BCR, PRKRA, DAO, VPS45, ACTC1, PYCR2, RAB15, KIF3A, RHEB, LUC7L, SMC3, DTNA, TSC2, MT-CO2, SNPH, AFP, RIMS1, HSDL2, KIFAP3, KTN1, TTC3, VAC14, PSD, NUBPL, SEPTIN8, RTN3, TAPT1, SV2A, DGKI, HACD3, ERC2, AHSA1, CDK12, DLG2, TECR, CISD3, CNNM4, APOD, MEST, CTBP1, VPS16, TRIM28, STX1B, PCM1, ATP6V0C, CBLN1, ILF3, SPON1, CSRP1, GLRX5, RGS9, NEFL, TMCC3, DNM1L, ELP3, RHOT1, BAG2, ACAA1, RALYL, AKAP5, AP3S1, PDZD8, RTCB, IDH3B, EWSR1, NCLN, ARF4, SNRPD1, WNK2, AMD1, REEP2, ARL15, DHX15, MARK4, CPSF4, EXOG, DDX1, SPHK2, MAPK8IP1, MAP1A, AJM1, RASAL2, HCN1, GPAA1, CDKL5, PSD3, MAP1S, PNKD, SF3B1, NUMBL, SMU1, CRYM, PABPC4, MADD, RPN2, PSMD2, AP1B1, BRAF, MPP2, LZTS1, PIGK, CALU, STMN3, GFAP, GPX4, FABP5, HSPA9, KIF3C, CPSF1, HKDC1, GAR1, CNNM1, PDE2A, SYN3, SEPTIN5, GPRASP1, RAB18, NFS1, FRY, NF1, NHP2, RAB1A, TMX4, AGFG1, DCTN2, RAB2A, CNNM2, EEF1D, RAB5C, CDS2, NLGN2, BAG5, BDH1, ADD1, PDK1, PSMD5, ALDH18A1, KIAA1217, SF3B3, TOP3B, STAU2, TAMALIN, RAN, CLMN, RAB7A, PHF24, PLPP3, CSDE1, NCEH1, DSC1, DOCK3, CYB5A, IDH3A, TRPC1, PACS1, PSMD1, BANF1, AGAP1, KSR2, SNRPD2, KIFC3, TRPM7, PURG, LGI1, AZGP1, RGS11, PRDX5, PCBP1, VPS18, MAIP1, LDHB, ACSL6, MTUS1, RACK1, GDPD1, UFL1, DLG5, KLC2, MOG, CDK5, DLG4, REEP5, RIMS2, TMX3, ARL8B, LACTB, AP3M2, CPT1C, PANX2, MYORG, RRBP1, KPLCE, LIN7C, ABCE1, HMOX2, RAB5A, CPSF7, TRPC5, KALRN, NDEL1, RPN1, CRYAB, VWA8, MLF2, VAPA, MIB2, AP3D1, KLC1, PHB2, SPAG1, EEF1G, HACD2, MAST1, PCDH1, FMNL2, P4HB, OGDHL, KEAP1, SYT1, HAX1, NUFIP2, MYH10, SNTB1, NICN1, RBM8A, MYO5A, SSBP2, EMC3, PAFAH1B1, BCAP31, EMC2, PTPN2, ABCF2, PABPC1, FAF2, LDHA, RABL6, EMC1, UQCRC1, DAD1, SYMPK, PRDX1, DDX6, SF3A3, ACLY, SCN2A, FAS, HECW1, PSPC1, AP2A1, AP2S1, AGAP2, MAPK8IP3, KIF5C, PRPS1, CDC42, FARP1, HERC2, TIMM44, UPF1, HAP1, LRRC7, DCTN3, STX1A, SPG7, APOBEC3H, SLC14A1, NUDT21, MTUS2, PIGU, PPP1R3A, PIGS, SKP1, PRDX6, UQCRC2, HTRA1, PHF5A, RCN2, MAST3, HACL2, MBOAT7, WDR37, SCAI, TPPP, AMOT, LIN7A, NFASC, FUS, HK1, TMOD2, C1QA, UBE3B, FMR1, SYNPO, MCTP1, CSNK2B, DDX41, CCSAP, FRYL, USP9X, LZTS3, ACTN2, SYN1, TRPC4, FLII, ANK2, MBP, ANO8, NYAP1, AGO2, MTCL3, ESYT2, STAU1, GNB5, MATK, NEFM, FN1, VDAC1, SF3A1, MSI2, SPTBN1, SEC62, DHCR7, HADHA, SH2D5, SCRIB, FBXW11, DLD, UBL4A, SBF1, STIM2, ATP5PO, MTDH, STRN4, ATP6V0A1, NOMO1, GRIK5, GYS1, ANK1, EXOC4, RDH11, CDC42EP1, WASF3, ARL6IP5, PCBP2, EEF2, NONO, DDOST, TRMT1L, EMC4, DGAT1, LONP2, SFPQ, HADHB, LRFN4, TSC1, NEFH, SND1, C1QB, BRSK1, SQOR, ITIH3, NCOA5, ACSL3, SYN2, IST1, TMCC2, ITSN1, ARPC4, SYNE1, SEPTIN7, BSN, AGFG2, PDE4B, FAAH, RBMX, SYNJ1, PRPF19, STX5, MMGT1, RPL14, AP2A2, TRIM21, TRIM2, ATXN2, SNRPA, U2AF2, SLMAP, TMX2, RAB14, RAB3B, ACTG1, SRPK2, MECP2, NPTN, PARK7, ASCC3, FKBP8, AHI1, CDC42BPA, MACF1, ACOT9, TJP2, TUBGCP4, CCT6A, TDRD3, MBNL2, PRSS3, GCN1, PEX14, TBK1, SAP18, VTI1B, LARP1, ABCD3, OSBP2, GPM6A, HNRNPK, ILK, DSG1, PEX5L, NAV1, LZTS2, ELP1, PURA, GNAO1, NCAM1, VDAC2, DDX3X, ZNFX1, G3BP2, NSF, CHMP3, MAPT, SEPTIN9, KIF3B, SPECC1, TMOD1, WDR48, FYTTD1, TMED9, HNRNPM, MYO6, VPS11, CNNM3, ARPC2, EMD, GIT1, ERMP1, PHB1, EMC7, PRAF2, HCN2, HNRNPC, NYAP2, CKAP5, PUF60, MAPKAP1, VPS4A, NCDN, TTLL1, SYCP1, RAB10, MCCC1, VAPB, OGT, ATP6V1D
Column: elife-68544-supp1.xlsx-mb_CL47_Abundancenorm-mouse_brain_CL-47
Caption: Numerical data for peak volumes, abundance norm values, relative abundance, and ratio distance values obtained through analysis of the mass spectrometry (MS) data

Genes (757): PDE2A, AFP, MARK3, IST1, ADD2, TNIK, HNRNPC, RPN2, HCN1, DHCR7, ANO8, NUBPL, CRYM, VPS28, ARL6IP5, SYTL5, PHB2, ITPR1, GLRX5, VDAC2, MATK, SQOR, SYCP1, PRPF19, RHOT1, DMXL2, MAP1A, SNTA1, SPTBN1, DGAT1, RABL6, CDKL5, SF3A1, TUFM, EMC8, ATXN2, MACF1, TDRD3, PKP4, TPPP, RAB10, NUMBL, RAP2A, NHP2, TMCO1, RBM25, SSBP1, H1-0, PTPN2, ERMP1, CHTOP, TIMM50, SGPL1, CALU, PRRT2, EMC7, OSBP, RALY, FRY, GYS1, FRYL, MYH10, MTCL1, RAB3A, ACACA, DRG1, SEPTIN8, TRPC1, DLG5, EIF3B, LGI3, ARPC4, RHOA, PEX6, LIN7C, PORCN, HACD3, PRDX2, DGKB, RAB3C, FBXO41, UFL1, DHX57, MYEF2, PANK4, HAX1, CBLN1, APC, MAPK8IP1, TRIM3, HNRNPK, ARF6, FAS, CNNM4, PABPC4, ATAD1, ESYT2, CENPV, DDX41, MAST3, RAB7A, CELF2, RAB1A, KCNB1, DCTN2, STT3B, ITIH3, ACAD8, PABPC1, FKBP8, PRDX3, ERC2, HACD2, LONP2, RAC1, EMD, SCN2A, KIF1A, PIGT, SFPQ, TBL2, TSC2, CDK12, TRPM7, NEFH, DLG3, AMPH, MARK4, MTCL3, RBM8A, CD5L, VPS4A, PYGB, AMD1, DAD1, CSRP1, BCAS2, NAV1, ITSN1, RYR2, RAB15, ADD1, MAP4, CDC42BPB, KTN1, RTN4, GAR1, NCDN, PUF60, RBM39, TTC3, STX5, PCBP2, AGO2, GRIK4, RIMS2, DPP6, SF3B1, VDAC1, MAPT, TRA2B, MBP, SYN2, NCOA5, AGAP1, CDC42EP4, TMED2, CDC42BPA, TRIM2, NPTN, DCLK1, FABP5, WDR47, DSG1, HMGCL, ITPR2, EEF1G, LACTB, DSC1, RHEB, ALYREF, FUS, SMU1, MYH14, PUM2, MYO6, MYO1B, THBS4, GPM6A, PHGDH, C1QB, HKDC1, TMOD1, CYB5A, ACSL3, ARL8B, SYT2, SKP1, PARK7, HTRA1, VPS45, MAP1S, KALRN, DDOST, SPHK2, SYT7, HNRNPL, ELAVL1, LUZP1, DYNC2I2, TMCC3, DDX5, SLC32A1, PIGU, PREB, TMX2, HMGN5, ACTC1, SEPTIN6, LIN7A, MSI2, HSD17B10, AGAP3, ACTG1, HSPA9, LRFN4, PPP1R3A, ARF4, UPF1, DGKZ, MAP7, PRDX1, AP1B1, AP2S1, CCDC88A, DAO, SYNE1, TRMT1L, FYTTD1, SUCO, HADHA, TAMM41, PSMD3, NEBL, BAG5, RUFY3, RTN1, VGF, DGKI, GSK3B, STRN3, DDX3X, PEX5L, SLC14A1, SYN3, PRDX4, ABI1, MCTP1, HACL2, ELP3, GBF1, HPCA, SF3A3, EEF1A1, AZGP1, BDH1, APOBEC3H, MARK1, ILF2, SYT1, STX1A, CCSAP, TRPC4, CPSF4, JPH4, WDR77, HNRNPM, DHX30, NLGN2, EEF2, GALC, UQCRC1, TTC7B, RIMS1, TECR, PANX2, ROGDI, CDK17, HNRNPR, ACSL6, LASP1, DLG2, CNTN1, DCLK2, SEC62, MAST1, GSDMA, TOP3B, SNRPD3, AP3B2, SMC3, FAHD1, ACTN1, PDE4B, RASAL2, CDK5, MOGS, MLH1, SAP18, ACAT1, SF3B6, GPX4, C1QA, NEFL, IKBKB, RGS9, JPH3, STRN, AP3M2, SCAP, MYO1D, RHOG, PACS1, HNRNPU, CDIPT, PRKRA, ACLY, TRIO, EMC2, AAK1, GPRASP1, IKBKG, TANC2, GIT1, AP3M1, SRSF3, WASF3, FN1, MINK1, AP2A2, NICN1, LZTS2, SPCS2, SRPRB, ATP6V0A1, SSBP2, AP2M1, LUC7L, NCEH1, DOCK4, PHB1, RCN2, MECP2, SCG2, EXOC4, WNK2, MYL6, IDH3A, SCAI, BCAP31, G3BP1, NF1, FHL1, PCDH1, TAPT1, DCTN1, ANK1, BRAF, LGI1, RAN, RAB5A, RGS11, FXR2, REEP2, ATP5PO, BSCL2, NHSL2, SV2A, KMT2C, MADD, GPHN, TPM4, DDX1, GNB5, CIRBP, PIP, MYORG, SRPK2, HERC2, SAFB, SYNPO, MRPL58, KSR1, VAMP1, SUGP2, RTCB, PI4KA, NYAP2, PPP1CA, PCM1, PCNT, SCRIB, CRYAB, SHFL, EXOG, LZTS1, ACTN2, USP9X, LDHB, P4HB, MTCL2, TUBGCP6, ANK2, EMC3, EMC10, ILK, KIF3B, RRBP1, RBMX, CNNM2, DNM1L, EMC4, TRIM28, KIF5C, TBK1, PRRT1, AKAP5, CHMP3, NFASC, MT-CO2, RPN1, ALDH2, PURA, NDEL1, TRIM9, CAMKV, PYCR2, ABCF1, CLIP2, WASF1, CDC42EP1, NYAP1, TMUB1, CDS2, ALDH18A1, VAC14, RAB3B, NONO, STMN3, MAPKAP1, LZTS3, EWSR1, KSR2, SNRPA, ZNFX1, ILF3, UBE3B, KCNQ2, PHF5A, TRPM3, NCLN, FAAH, VPS16, ABCE1, SBF1, RAB1B, SPON1, MYH9, PSMD5, WDR37, OGDHL, SYN1, MAP6, LRRC7, HADHB, EMC1, SYNJ1, ACAA1, PYGM, PCBP1, PDK3, ITM2B, MAIP1, AJM1, RDH11, STX1B, TSC1, GPX1, PGAP1, VPS11, CRIP2, SNRPD1, ABCD3, CCT6A, GRIA2, KNDC1, PRAF2, MTUS2, C1QC, MYO5A, SEPTIN4, RTRAF, VPS18, NFS1, ARL15, ATP6V1D, AGFG1, ACTB, HSDL2, HCN2, KIFAP3, ELMO1, VTI1B, NSF, ASPH, HK1, STAU2, ARPC2, MAP1B, SACM1L, ANK3, HYOU1, RTN3, AGAP2, MBNL2, AP2A1, WDR48, MTMR1, TMCC2, PSMD6, PSPC1, VDAC3, VWA8, HECW1, SYT12, TRAF3, SAMM50, SMAP2, STIM2, DAAM2, CYTH3, PLIN1, MIB1, SCFD1, CPSF7, DOCK3, ASCC3, CSNK2B, PIGK, AP3S1, PNKD, MUC19, SNTB1, AHSA1, RAB2A, ABCF2, FLII, CPSF1, LDHA, AHI1, TMED9, TUBGCP4, SF3B3, MOBP, ERH, BCR, LARP1, G3BP2, CEP68, SPAG1, RAB14, PSMD1, WDR7, PIGS, DOCK7, VAMP2, DHX36, TTLL1, KEAP1, CKAP4, RHOB, JCAD, OSBP2, PAFAH1B1, PRDX6, MBOAT7, REEP5, PURB, GPAA1, GNAO1, OPA1, APOD, DLD, SPRY3, GRIK5, PSD3, MCCC1, VAPB, PSMD2, CEP97, SYMPK, TMOD2, MIB2, KIF5B, PHF24, NEFM, HMOX2, SDHA, BANF1, MPP2, FXR1, MAST4, MAG, CLMN, DHX15, STRN4, MTDH, RAB18, TOP2B, ALG2, PDZD8, MARK2, PLPP3, BSN, ARAF, MYO9A, ACOT9, EFHD2, VAPA, NUDT21, RPL14, NWD2, ALDOA, OGT, WFS1, CTBP1, U2AF2, PDK1, AGFG2, ELOB, TRPC5, SPG7, RAB5C, NOS1AP, KIF3C, KLC1, NUFIP2, CPT1C, DCTN3, HAP1, ABHD6, BAG2, NCAM1, FAF2, CCP110, SND1, SEPTIN9, TIMM44, DCD, CKAP5, SEPTIN3, MLEC, AHSG, VAMP4, MMGT1, MATR3, KIAA1217, CSDE1, MPRIP, DTNA, SV2B, DCTN4, KIFC3, FBXW11, AKAP9, ELP1, SEPTIN7, GPD1L, ITSN2, BCAS1, KPLCE, TUSC3, SPECC1, SNRPD2, SYT11, CNNM3, TMX3, UBL4A, MAPK8IP3, PGAM5, AP3D1, FMR1, DGKE, CAPZB, PLEC, AP2B1, AMOT, SH2D5, PURG, VPS39, MCCC2, GCN1, GRIA3, DMWD, PPIB, STAU1, RACK1, NOS1, EEF1D, MTUS1, KLC2, TMX4, BRSK1, TJP2, GDPD1, SLMAP, DHX9, DMD, PTCD3, PPP1CB, MOG, MEST, MLF2, ATP6V0C, PRSS3, TAMALIN, PCLO, CDSN, RALYL, CDC42, UQCRC2, DDX6, SEPTIN5, CNNM1, PEX14, HIP1R, PRPS1, FARP1, TRIM21, IDH3B, KIF3A, KIF2A, GFAP, PRDX5, ATP6AP2, SNPH, FMNL2, PSD, DLG1, GRIA1, CISD3, DLG4, SRPK1, NOMO1, AMPD2, SCYL1, TUBGCP5
Column: elife-68544-supp1.xlsx-mb_CL47_RatioDistance-mouse_brain_CL-47
Caption: Numerical data for peak volumes, abundance norm values, relative abundance, and ratio distance values obtained through analysis of the mass spectrometry (MS) data

Genes (553): MINK1, ACAD8, ACTG1, MOB4, WDR7, LZTS1, SNRPD3, MARK4, PSMD6, MT-CO2, ACTC1, ATP6V0C, SEPTIN9, EEF1G, ULK1, ANK2, SPAG1, DTNA, EMC3, UCHL5, ATP6V0A1, LMNA, HADHA, UPF1, AKAP9, TECR, XRCC5, ACSL6, NSF, BLMH, LASP1, DCD, RAB3B, DCLK1, MYO1B, PCBP2, PIP, PRPS1, DDX5, CDSN, VIPAS39, PTBP2, AP3D1, KIAA1217, SEPTIN4, SNRPD1, GPRASP1, RAB1A, HNRNPK, ARF4, KALRN, PRDX6, STAU2, ARL6IP5, EIF3E, FMNL3, SBSN, ABI1, MTMR1, PHB2, GYS1, RND2, MAPT, EMC2, ELAVL1, BASP1, NEFL, AP3M2, LAMP1, CAMKV, ADRM1, AP2M1, EEF1A1, RAB10, ARAF, SDF2, TPPP, PSMD8, NUBP2, ALG2, GNAO1, DDX1, RHOA, GPC1, FYTTD1, NONO, SLTM, AP1B1, DCTN3, SKIC2, PSD, MYO5A, GRIA2, FBXO41, SKIC8, LDHA, PEX5L, PRDX1, SCAI, PELO, DGKZ, PHB1, STAT6, SAFB, SAP18, DDX3Y, HMGCL, NUDT21, NOMO1, PSD3, FAS, ULK2, CDC42, NUMBL, KIF5C, ERC2, FXR2, MAP7, A2ML1, CELF1, SEPTIN7, TNS3, HCN3, STX1A, KPNB1, SYT1, GRIK5, UQCRC2, RAB5A, SHFL, ACAA1, DHX9, SYN3, TANC2, NCKAP1L, RAB2A, TIMP3, ZWINT, KIFC3, MYL6, PDK2, GATD3, EMC4, PDE4B, PRDX2, MACF1, MAIP1, ARL15, HNRNPR, GSTP1, GFAP, MBP, CDC42EP1, DMXL2, NEBL, SPTBN1, CTBP1, MCCC2, ARPC4, KTN1, AP2S1, MEST, BDH1, U2AF2, RAB1B, RBM8A, AP2A2, KIF2A, VDAC2, ROGDI, DMD, NOS1, APOB, IDH3A, GGCT, TRIM3, EIF3F, ANK3, ASAP2, AGFG2, VAMP2, SCN2A, EWSR1, SF3A3, CCT6A, MPRIP, XPR1, PURA, PUF60, SV2A, DHRS4, HK1, DHX57, APOD, CLNK, PPIA, RTCB, DSC3, ELOB, SYNPO, VDAC1, TRAF3, RTN1, TLE5, CAPZB, PPIB, MSI2, SYN2, PSMD1, KPLCE, DHX30, LSM8, HSD17B10, PEX14, ARPC3, PDCD6, MATR3, PHF5A, RTN4, CHMP3, HERC2, RASAL2, VPS4A, EEF2, SYNE1, RHEB, NSUN4, RIMS2, ILF3, TMOD2, LIN7C, LZTS3, MAP6, RAB7A, CDKL5, RCN2, TRPM7, NOS1AP, MLH1, TNIK, ALDOC, ARF6, REEP2, SUGP2, APOBEC3H, FBXW11, WDR18, FN1, AZGP1, ALDH2, MCCC1, MAP1B, HSPB1, DAO, CCDC88A, MMGT1, RAB3A, SF3B1, DCTN2, MTCL3, FUS, GKAP1, SGPL1, TMCO1, AGFG1, ABCF2, HIP1, MTCL1, MARK2, GRIK4, NFS1, HSPA9, DOCK7, ADD1, STMN3, LACTB, GFOD1, APC, SPG7, WASF3, DCXR, DHX36, HACD2, EIF3M, PPP1CA, SQOR, ITSN2, HCN2, AP2B1, MBNL2, PLEC, LDHB, NEFM, SF3B3, IDH3B, TNIP2, CPSF4, RBM25, PKP4, ANXA2, RBM39, CSRP1, DCTN1, DHX15, GPM6A, DSG1, EEFSEC, NCOA5, RAB21, CDK5, IPO7, RAB18, CKAP4, SSBP1, PARK7, RRBP1, POF1B, TJP2, CRYM, PON2, MYO6, MOBP, MON2, ATG7, SF3B6, SEPTIN8, CPSF1, MAP4, DLG4, LGI1, DKC1, SIK3, DSC1, CCM2, GSDMA, USP9X, PCBP1, PSMD5, GAK, DGKB, STRN4, PERP, OGT, PLIN1, S1PR1, DLG1, TRPC4, C1QC, FABP5, HPCA, DDX3X, PRDX3, RAB3C, BANF1, STX12, CPSF2, PRPF19, EMC10, PCLO, PYGM, ELP3, LRRC7, BAG2, PSMD2, TXNL1, PPP1R3A, ATAD1, NEFH, SMU1, PTBP1, RALY, ERH, EMC8, UBL4A, MYH14, C1QB, HNRNPM, DGKI, MAP1A, SNRPA, CNNM2, STRN, SRPRB, TRA2B, TDRD3, VAPA, SEPTIN3, FMNL2, MLF2, NAV1, RAB15, CPSF6, MYO1D, PIN1, EPPK1, TRIM2, PACS1, MOG, PREB, PTN, C1QA, PYGB, GCDH, WASF1, CRIP2, EXOC4, CLIP2, PGAM5, YLPM1, ILK, ITPR1, PPP1CB, PABPC4, PRKRA, PKP1, PURB, CHTOP, PCM1, SCYL1, VAPB, ARL8B, CBLN1, SYCP1, AGAP3, H1-0, PABPC1, NF1, NUFIP2, AHI1, ALDOA, VAMP1, AJM1, RAN, ILF2, MTDH, PRDX5, HIP1R, SNF8, SKP1, SPCS2, SCRIB, BSN, TRPC1, RPL14, SCP2, DDOST, VPS28, OGDHL, AP2A1, SF3B2, GAR1, HNRNPD, MYH9, SFPQ, HADHB, TGM3, KRIT1, MRPL58, ELP1, SF3A1, CISD3, BRSK1, TAMM41, BUD31, PI4KA, RRAS2, CNNM4, FRY, SEPTIN5, TPRN, PURG, ECM1, BCAS2, TCAIM, RAC1, RAB2B, TBL2, RHOB, PRSS3, ABCE1, ACAT1, STRBP, PHYH, TUFM, TRPC5, TRIM9, TRAF7, RPN2, FXR1, LGI3, KIF3A, TGM1, RTCA, RTN3, G3BP2, DNM2, PSMD4, SYN1, CNNM3, FMR1, HNRNPU, TFAM, ASAH1, RTRAF, SYT7, RGS11, ALYREF, WDR33, AGAP1, TRIM21, CNOT9, FARP1, DCTN4, RBMX, PGAP1, HNRNPC, RIMS1, GIT1, GPX1, ATP5PO, CELF2, GNB5, AGAP2, SPRY3, IST1, CDK17, GPD1L, RUFY3, SBF1, SNRPD2, RAB14, TRIO, LSM12, MYH10, WDR37, PSMD7, MAP1S, NOVA1, ZNRD2, PYCR2, NPTN, NUP98, RHOG, DLD, PSMD3, GSTK1, AGO2, GPHN, ACTB, SRSF3, HNRNPL, STX1B, STAU1
Column: elife-68544-supp1.xlsx-rb_CL47_Abundancenorm-rat_brain_CL-47
Caption: Numerical data for peak volumes, abundance norm values, relative abundance, and ratio distance values obtained through analysis of the mass spectrometry (MS) data

Genes (411): SFPQ, GIPC1, DHX9, WDR3, SAFB, DDX6, C1QC, AP1G1, DRG1, PGAM5, TRPM6, BRD2, SNRPA, EEF1D, SCN2A, TFRC, PSPC1, CPVL, AP2B1, DAD1, HACD3, DCD, SF3B3, HSPA9, ELAVL1, UQCRC1, UTP15, UQCRC2, PCM1, STX12, CLGN, MAIP1, LBR, KIF14, LCE4A, MARK1, DMD, SRSF1, H1-0, VAPB, DDOST, XAB2, CNNM4, ATP5MG, DHX36, SRSF7, CISD2, RAB21, EMC8, DLD, AP2A1, ECH1, SRPRA, AQR, MUC19, PRKRA, DDX17, HERC2, NKRF, API5, SMU1, RPN2, AP2A2, STX5, CNNM3, ZNRD2, PRDX3, FABP5, TRIM21, KHSRP, NONO, SNRPD3, TOMM20, NCOA5, NOC4L, SMARCB1, AIMP1, DBR1, COX6C, DDX5, TRA2A, KPLCE, RTRAF, IDH3A, CDC73, G3BP1, TBL3, NPM1, RBM14, HNRNPD, NUDT21, PRPF19, SMC1A, DHX30, LMNB1, SF3B2, KIF2A, SF3A1, ESRRA, MYO1C, RALY, ACAA1, CLINT1, HNRNPM, MTCH2, PPP1CA, CHERP, TRAP1, NLRP9, PTBP1, ALDH18A1, CSE1L, ESYT1, VTI1B, RBM25, RBMX, RGS11, MAGT1, LMNA, NOL6, EEF1G, RBM6, CCNK, RFC3, EPPK1, CSTF2, PPIL4, SENP1, PABPC1, ILF2, LIMA1, SRSF3, TMEM9, PHB2, DDX21, XIRP2, PDIA3, PRPF3, SSBP1, CPSF3, RBM39, KPNB1, HNRNPC, PPIE, CPSF1, PDIA4, NOL11, DSG1, NTPCR, VDAC3, SF3A3, ALYREF, TP53, NPDC1, GIT1, TMX1, RBM8A, HSPB1, MATR3, ERH, STX18, WDR83, OGDHL, POLR2B, XRCC6, BNIP1, SYMPK, SYF2, KIF7, PIP, DDX1, NUFIP2, GRSF1, BAG5, SRSF2, CWC22, LMNB2, TBL2, THOC6, MYO1D, DHX15, LARP1, FMR1, SF3B6, DKC1, RPN1, SCRIB, AURKB, PPIL1, VDAC2, U2AF2, MTDH, UTP4, ETFA, XRN2, NXF1, PABPC4, PWP2, CDC5L, MBP, ILF3, APMAP, SDHA, PKP1, TAF15, CPSF6, TOX4, IRS4, POLR2A, MYL6, SBSN, YLPM1, TECR, NOP56, PLRG1, RPL14, DHX35, GAR1, RPRD2, HNRNPR, LSM12, HADHA, RAB5C, STAU1, TOP1, NAT10, GGH, CIRBP, MYO1B, UPF1, LSM6, UFL1, PHF5A, STX8, TMED9, BCAS2, DSC1, TRA2B, CLPB, ADAR, ITGAM, DECR1, NEFM, GRIP1, RTCB, CAPZB, SRRM2, ENY2, TRAF4, CDC40, PHB1, HSD17B10, ATP5PD, ISY1, WDR75, PHF6, EMC2, ECI2, HAX1, RAB8A, RFC4, CPSF4, WDR82, EMC3, CPSF2, BAG2, SPTBN1, SNW1, SRPRB, TWNK, TAF2, GANAB, WFS1, RBM22, MOGS, TFAM, DHX8, RAB10, C1QBP, SF3B4, EMC7, SARNP, TOMM40, SNRPD2, MOV10, FUBP3, U2SURP, CYLD, CPSF7, RHOA, MYH10, TUFM, SRSF9, RRBP1, LSM2, HNRNPU, PYCR2, PRPF31, AZGP1, EWSR1, HMGB2, ALDOA, ABCD3, SF3B1, HMGN5, ATP5PO, SNRPD1, MMGT1, SMC3, WDR36, TFB1M, FEN1, RAN, PABPN1, MTPAP, CKAP4, SF3B5, PPIB, THEM6, PDIA6, LSM8, HMGB1, WDR33, RAP1B, EMG1, GTF2I, EMC1, SCFD1, ACAT1, FXR1, AIMP2, ARL15, PUF60, VDAC1, DNAJC19, RBM17, NOLC1, ZFR, HACD2, MX2, TRPM7, PURA, ETFB, FUS, HADHB, BCAP31, SF3A2, POF1B, MYH9, DDX41, RBM5, ESYT2, HNRNPK, PRDX2, DDX3X, MFF, HCFC1, SPAG1, DDX28, SRRM1, AIFM1, VAPA, WDR18, LAMP2, NPTN, HDHD5, MRM2, MCM5, TAF8, AGK, CDSN, SYCP1, LDHA, PRDX1, TIAL1, CWC15, PARP1, P4HB, MAP4, KTN1, NSDHL, RADX, SFXN1, AMOT, BUB3, SPCS2, ANXA2, FLNA, HNRNPL, ZMAT2, CNNM2, PCBP1, POLDIP3, ACTB, DDX46, PA2G4, ASAP2, RAB7A, PRSS3, LSM4, CHTOP, PCBP2, SPNS1, AGPS, HNRNPF, SELENOT, FAF2, PPP1CB, EMD, G3BP2, AP2M1
Column: elife-68544-supp1.xlsx-HEK293_CL47_Abundancenorm-HEK_293_CL-47
Caption: Numerical data for peak volumes, abundance norm values, relative abundance, and ratio distance values obtained through analysis of the mass spectrometry (MS) data

Genes (412): LIMA1, KTN1, CNNM2, MAGT1, XAB2, MARK1, NCOA5, DHX8, CIRBP, DBR1, PYCR2, HADHB, RPRD2, KPNB1, PLRG1, HNRNPC, PDIA3, IDH3A, TWNK, SMU1, POLR2B, AZGP1, CDSN, MUC19, WDR33, RFC3, AURKB, VAPA, MAP4, CPSF1, ITGAM, PURA, MYO1D, PABPC4, TOMM20, H1-0, TRAP1, PRPF3, ISY1, DDX28, MATR3, MTPAP, PA2G4, SF3B5, GIPC1, PRDX1, AP1G1, BNIP1, STX18, NLRP9, SF3A3, FABP5, LDHA, RALY, EEF1G, MYH9, AMOT, SRRM2, CSTF2, RBM22, RHOA, LBR, RBM17, HMGN5, PHB2, GIT1, IRS4, ALYREF, CPVL, EMC1, ASAP2, ABCD3, CNNM3, NOL6, LMNA, MFAP1, NOC4L, RBM5, UTP15, DHX30, BAG2, HMGB2, EWSR1, WDR83, HNRNPK, NONO, WFS1, ECH1, SRRM1, DDX6, STAU1, AGK, FUBP3, TFB1M, ETFA, MYH10, PDIA6, SPCS2, BCAP31, AIMP2, SRSF9, PRSS3, RPL14, POLDIP3, TRPM7, UTP4, BUB3, SPNS1, FUS, SMC1A, U2SURP, CDC5L, HERC2, EMG1, DHX15, CLINT1, TIAL1, PTBP1, WDR75, SNRPA, SFXN1, CDC73, SELENOT, LAMP2, SNW1, GRIP1, DECR1, FLNA, PABPN1, ALDOA, HNRNPD, COX6C, ENY2, UFL1, EMC7, SDHA, PRDX2, LCE4A, RAB10, STX12, RAN, HADHA, PPIL1, SF3B1, CPSF4, RBM14, AP2A1, RADX, PWP2, CLPB, CPSF6, NOLC1, KIF2A, PKP1, DDX1, RAB5C, AIMP1, NPDC1, NEFM, AQR, HNRNPR, PPIB, KPLCE, EMD, WDR36, FEN1, PCBP2, ATP5MG, SCRIB, ARL15, MFF, PRKRA, PIP, ATP5PD, PDIA4, XRCC6, MTCH2, MMGT1, U2AF2, ALDH18A1, ZNRD2, ACAT1, VTI1B, DSC1, PRPF31, FAF2, SRPRB, TFAM, TUFM, CYLD, SYCP1, HACD2, TRPM6, TECR, BAG5, SFPQ, SYMPK, OGDHL, LARP1, AIFM1, G3BP1, TRA2A, TOX4, STX8, WDR18, EMC2, RFC4, CLGN, MRM2, RPN2, TMED9, SAFB, THOC6, C1QBP, VAPB, LSM12, YLPM1, SSBP1, HNRNPL, PSPC1, TOMM40, GAR1, LSM6, SENP1, ECI2, CHERP, P4HB, TOP1, HSD17B10, DHX9, RAB21, ETFB, XRN2, NPTN, NXF1, DDX46, STX5, RRBP1, TBL3, HNRNPM, PPP1CB, CPSF2, DCD, THEM6, TAF8, HMGB1, SBSN, GTF2I, PCBP1, ILF2, G3BP2, SPTBN1, DDX17, VDAC3, TAF2, MOGS, PABPC1, PRDX3, RAB7A, WDR82, NTPCR, NUDT21, DLD, ZFR, ATP5PO, ADAR, ANXA2, TRIM21, KIF7, CHTOP, RTCB, BRD2, KHSRP, APMAP, LSM4, SARNP, CDC40, SF3B4, HAX1, TP53, DDX5, ESRRA, CSE1L, TBL2, PHB1, GGH, GANAB, GRSF1, LSM8, DNAJC19, VDAC2, DKC1, HDHD5, FMR1, SF3A1, DRG1, DHX36, ESYT2, NOL11, DDX21, SPAG1, SNRPD3, PRPF19, WDR3, ILF3, TAF15, ELAVL1, CPSF7, PGAM5, HNRNPU, DDX41, HSPB1, PHF6, SF3A2, LMNB2, HSPA9, SYF2, SRPRA, TFRC, TMEM9, DDOST, CNNM4, DMD, KIF14, PPIL4, CWC22, MOV10, PHF5A, RAB8A, DAD1, DDX3X, CKAP4, PPIE, SCFD1, RBM39, SRSF1, FXR1, TRAF4, EPPK1, CPSF3, POLR2A, RBM8A, POF1B, RBM6, RBM25, DSG1, MAIP1, ACTB, VDAC1, ERH, XIRP2, SF3B3, PCM1, ESYT1, SRSF3, MYO1B, UQCRC1, CISD2, AGPS, RGS11, NSDHL, SMC3, AP2B1, NKRF, PUF60, HCFC1, TRA2B, NUFIP2, C1QC, CWC15, NPM1, RAP1B, RPN1, PPP1CA, SNRPD2, RBMX, SF3B6, LMNB1, SNRPD1, HNRNPF, SRSF2, UPF1, AP2M1, UQCRC2, NAT10, ZMAT2, API5, MX2, MBP, EEF1D, ACAA1, NOP56, SF3B2, CAPZB, PARP1, SCN2A, DHX35, LSM2, MTDH, EMC8, TMX1, BCAS2, AP2A2, MYL6, MYO1C, SRSF7, RTRAF, HACD3, CCNK, EMC3, MCM5, SMARCB1
Column: elife-68544-supp1.xlsx-HEK293_CL47_RatioDistance-HEK293_CL-47
Caption: Numerical data for peak volumes, abundance norm values, relative abundance, and ratio distance values obtained through analysis of the mass spectrometry (MS) data

Genes (573): PEX14, NEXN, CWC15, EIF3B, SRP14, WDR36, BCAS2, BCAP31, RRS1, DGCR8, SRSF9, GNAI3, AP2A1, HNRNPR, KEAP1, SEMG2, RBM17, NKTR, SF3A1, FAT4, ANXA1, RPF2, RBM28, DPM1, PXMP2, STAU2, PLEC, UTP11, LYAR, ESRRA, FCF1, TECR, U2AF2, MFAP1, EIF3A, EIF3C, RRP1B, RNPS1, UTP6, ILF2, BUD31, EI24, PPIE, NME2, FLNB, RAB29, RBM6, TIMM23, XRN2, SNRPA, PWP2, SMC5, TP53, HADHB, XAB2, PDCD11, CNNM2, DDX47, FABP5, MAP7, LAMP2, CHERP, NOLC1, GTPBP4, FLOT1, TAF8, NOP10, SRSF8, CD59, WDR83, AZGP1, PPIL3, ABT1, DHX8, THEM6, RAB35, SLC25A10, SFPQ, HNRNPM, VPS25, SRSF4, SMC3, RAB13, GANAB, FXR1, SRSF5, SNRPD1, CTCF, DDX27, TOP2A, MT-CO2, PRPF19, IRS4, ARPC4, PRDX3, MORC4, VDAC2, TMOD3, AKAP8, TAF6, SNRPD2, MOGS, CLK2, DHX30, H1-10, DDX52, KRR1, RALY, PTBP1, RHOA, CDC40, ACTB, HADHA, ARPC3, NHP2, PLRG1, SMC1A, DDX1, LMNA, FLII, EDF1, CMTR1, ARPC2, RGS11, ABCD3, ZBTB9, SFXN4, UBAP2, PPIH, LARP4, DHCR7, CNNM4, DDX10, TIMM50, YLPM1, LBR, CDC5L, PHB2, UTP15, SPAG1, TRAF4, TOMM7, MARK3, CUL1, PPP1CB, UTP3, HDHD5, MRTO4, AP2B1, PHB1, CYLD, STX12, NUDT21, HMGB2, UQCRC2, ACAT1, SF3B2, RRP12, SURF6, SRRT, SNW1, MYO1C, GRIP1, SYNE1, LDHA, TBL3, PKP2, TPM4, CRNN, EEF1G, UBE2M, BAG2, PRKDC, MOV10, SF3B6, PNO1, XRCC5, SF3B1, MTDH, PKP1, BRD9, RAB1B, AP2S1, VPS28, ELAVL1, RAB18, RTRAF, DHX37, WDR1, CPSF4, POLR2B, KPLCE, DDX24, KIF7, CKAP5, SRSF3, WDR82, PABPC4, RBM22, GTF2I, NGDN, TJP2, SYF2, CSE1L, CHMP6, DDX46, SSBP1, RBM4, DHX36, NCBP1, NOC4L, ACTG1, SYMPK, NOL7, MT-CYB, DDX17, RRP1, DDX5, PRDX6, SNRPD3, ZFR, G3BP2, DDX50, HNRNPU, CLIP1, SRP68, DDX54, UPF1, TWNK, FXR2, MYH9, PHF6, TPM3, NOP58, CEBPZ, GNL3, DOCK7, NOL9, NRM, CKAP4, AP2M1, MYL6, PRKRA, FUS, KIF23, ABCF1, ADAR, AGO2, FAS, VDAC1, SURF4, TAF2, RPL14, CPSF7, GAK, NUP93, VTA1, EIF3D, PUF60, DDX23, SPG7, ILF3, SF3A2, PPIA, CLK3, SNTB2, CLN6, SRRM1, PELP1, MTMR6, HMGN5, SCN9A, RACK1, RBMX, PDS5B, RAD50, EIF3I, TAF15, CBX3, ALDOA, DSC1, TMOD2, SF3A3, MPRIP, HACD3, HSPA9, SRSF7, AMOT, SGPL1, WDR33, NIP7, NUFIP2, LMO7, EPCAM, VAPB, CHTOP, SFXN1, DDX21, CPSF2, EWSR1, PPP1CA, HMGB1, LMNB2, CNOT1, BOP1, DHX9, ARF6, NAT10, RPS19BP1, TRIM21, ERH, TFRC, CDIPT, RNPC3, RBM14, UTP4, NPM1, FGF2, NCOA5, FMR1, PCBP2, EBNA1BP2, TRPM6, EEF2, MYH10, HNRNPL, DSG2, CPSF1, TOX4, MSH6, DSG1, RFC4, RCL1, DHX35, DNAJC19, DDX41, TFAM, SAP18, HNRNPC, RBM25, SMU1, BNIP1, SCN2A, RBM3, NCBP3, PRDX5, HSD17B10, RBBP5, KMT2D, NONO, ZMAT2, CWC22, RAB21, NXF1, ECI1, AP2A2, GPC6, WDR3, AIFM1, MYO5C, TRA2B, PPIB, MYO3B, NOC2L, FLNA, SSRP1, CASC3, ADD1, PRMT1, MYH14, ACAA1, RHEB, COPA, BTAF1, EMD, BMS1, CHMP3, WDR46, TDRD3, AQR, MYL6B, RBP2, PHF5A, PWP1, PKP4, STAU1, FBXO11, LAS1L, AGTRAP, LSM12, G3BP1, HNRNPK, NCBP2, PRDX1, SRRM2, LARP1, RFC1, ARPC5, PGAM5, ACTN1, CNNM3, PDS5A, ZMYM3, CSTF3, SF3B5, GLIPR2, DEK, RAN, GPC4, SF3B3, MARK1, STOM, UQCC5, GAR1, MAK16, PRDX4, PARP1, KIF22, RBM15, KDM6A, DMD, TUFM, WDR6, FYTTD1, TOMM22, GRTP1, DDX3X, PHRF1, TRPM7, DDX20, RRP7A, ISY1, CPSF6, NFXL1, TAF5, STX8, CMC2, SLTM, DDX18, RBM27, SUN1, BLOC1S1, MCM7, WDR12, MYO1B, NEFM, WDR43, KTN1, PRSS3, CPSF3, ATXN2, CLINT1, SAFB2, RRP15, TMX1, SVIL, AKNA, THOC2, FLOT2, RAB5C, MAIP1, DLD, BMP2K, LIN7C, SUPT6H, HNRNPD, ICMT, MGST3, VDAC3, MTREX, CHMP5, APOE, WDR75, TRA2A, RAB1A, SEC13, NKRF, MBP, PRDX2, CIRBP, NOP53, POLR1G, NOL6, ACTN4, UBE2N, LDB1, NOL11, GCN1, SMAP2, HNRNPF, XRCC6, RTCB, NOM1, DHX16, DKC1, SKP1, TOMM20, SRPRB, SUGP2, SENP1, TWF1, PHGDH, SLU7, PPIL1, MCU, SEMG1, EIF3E, PCBP1, SAFB, UQCRQ, IMP4, EMG1, WDR18, MAGT1, SON, TCF20, LSR, HCFC1, MUC19, TOP1, RAI14, DCD, NOC3L, MYO5A, MYO1D, CSTF1, MPHOSPH10, RBM39, SRSF6, UQCR10, PIP, ATP5PO, IMP3, NUMA1, AGK, POLDIP3, SF3B4, ARL8B, NOP56, ARL15, NOP14, NOP2, NCOR1, LIMA1, RPF1, ESF1, LEMD2, SMC2, CAPZB, ACTC1, MCM5, MYO6, PSPC1, UTP20, ALYREF, SRSF1, LMNB1, RBM8A, MATR3, SPRR3, RAB7A, WDR5, LIFR, RSL24D1, UTP18, PABPC1, TEX10, RRAS2, SPTBN1, VTI1B, OGDHL, U2SURP, DHX15
Column: elife-68544-supp1.xlsx-HEK293_CL91_Abundancenorm-HEK_293_CL-47; elife-68544-supp1.xlsx-HEK293_CL91_RatioDistance-HEK293_CL-47
Caption: Numerical data for peak volumes, abundance norm values, relative abundance, and ratio distance values obtained through analysis of the mass spectrometry (MS) data

Genes (7): CNNM4, CNNM3, TRPM6, CNNM1, CNNM2, TRPM7, ARL15
Column: elife-68544-supp1.xlsx-rel_Abundance_CL-47-Unnamed_1; elife-68544-supp1.xlsx-rel_Abundance_CL-91-Unnamed_1; elife-68544.nxml--Protein_ID
Caption: Numerical data for peak volumes, abundance norm values, relative abundance, and ratio distance values obtained through analysis of the mass spectrometry (MS) data

Paper: PMC8616561
